Gene lists read by software from the paper's tables and supplementary files (Rummagene). Names were converted to human gene symbols, whatever the organism studied; row order is not kept.

Genes (5): CCN1 SOX2 ZEB1 NANOG POU5F1
Column: 13046_2025_Article_3350.nxml-Table_1-Unnamed_0; 13046_2025_Article_3350.nxml-Table_2-Unnamed_0

Paper: PMC11881356
